Paper: PMC11366154
Source: Rummagene, which extracts columns of genes from supplementary tables. Genes are given as human symbols even where the study used another organism, and not in the table's order.

Column: 12967_2024_5576_MOESM6_ESM.pdf-0-FGF10
Genes (13): FGF22, FGF18, FGF11, FGF14, FGF20, FGF12, FGF17, FGF16, FGF2, FGF23, FGF13, FGF21, FGF19

Column: 12967_2024_5576_MOESM6_ESM.pdf-1-NR1D1
Genes (40): NR2F1, PLXNB3, NR1H3, NR2E3, PLXNB2, OXTR, NR1H2, NR4A1, PLXNA4, NR3C2, NR5A2, NR2C2, NR4A2, NR1I3, OPRD1, NR3C1, NR5A1, NRP1, PLAUR, NR2F2, OPRK1, PLXNA1, PLXNB1, OSMR, NR1D2, PLXNA3, NR1H4, PLXNA2, PLXNC1, OPRM1, OGFR, NR4A3, PGR, NRP2, NR6A1, NR2E1, NR2C1, NR2F6, NR1I2, OPRL1

Column: 12967_2024_5576_MOESM6_ESM.pdf-4-FGF11
Genes (11): FGF22, FGF13, FGF16, FGF23, FGF14, FGF20, FGF21, FGF19, FGF18, FGF17, FGF12

Column: 12967_2024_5576_MOESM6_ESM.pdf-5-NR1D1
Genes (15): NR2C2, NR3C1, NR2F2, NR2F1, NR1I2, NR2F6, NR1H3, NR1D2, NR1I3, NR1H2, NR2E3, NR1H4, NR3C2, NR2E1, NR2C1
